Paper: PMC7779428
Gene lists read by software from the paper's tables and supplementary files (Rummagene). Names were converted to human gene symbols, whatever the organism studied; row order is not kept.

Column: APJCP-21-2763.nxml--Genes; APJCP-21-2763.nxml--Symbol
Caption: Based on DEGs data (**Table 4**)  List of Inflammatory-Related DEGs in Nasopharyngeal Carcinoma based on the DAVID DatabaseTRPA1HTR2ANGFPRKCGADCY8CXCL9CXCL10CXCL11
Genes (8): ADCY8, CXCL10, CXCL11, CXCL9, HTR2A, NGF, PRKCG, TRPA1
